Paper: PMC4516973
Source: Rummagene, which extracts columns of genes from supplementary tables. Genes are given as human symbols even where the study used another organism, and not in the table's order.

Column: DataSheet1.DOCX-0-Gene
Caption: of cancer cells. We listed all of the identified DNB members in Supplementary Table **S1**  Click here for additional data file
Genes (101): MAP7D1, CTSV, GAL, CLDN7, FLRT3, RBMS1, STK17A, KLF10, CSGALNACT2, STX3, TBC1D31, ARID3B, PICALM, SLC31A2, CD44, RXRA, GDF15, ADORA2B, PPP2R2A, FHL2, ATP6V0B, CBLL1, YKT6, NOP16, NAB2, PHLDA1, ARHGAP12, CCR2, GSK3B, CLCF1, HYAL2, GEM, CLN8, SMAD3, ATF3, VCL, GPR87, PSME4, PMAIP1, ARHGAP29, PLOD3, PSME3, FAIM, EIF5A, NR4A3, WEE1, TOMM22, C3orf52, PCLO, KLF6, LAMC2, FLNB, BCAS4, LDLR, RND3, TOMM34, NIPBL, LPIN1, PPP1R15A, ISG20, PIP5K1A, SMTN, KRT86, DNAJB1, SMAD6, PIK3R3, RAB32, CEBPA, AMD1, CCNG2, MMP1, CLDN4, BZW1, IFRD1, SOWAHC, TRIB1, LRP8, SERPINH1, SERTAD3, NPC1, MAK16, MC4R, YRDC, F2RL1, TNFRSF21, HBEGF, REEP5, CDC42EP3, ACOT7, NDUFAF4, HMGCR, ARL14, KIF18B, PER2, THBD, EPHA2, INPP1, CUEDC1, SEC14L2, PNP, SLC19A2
